Paper: PMC8361032
Gene lists read by software from the paper's tables and supplementary files (Rummagene). Names were converted to human gene symbols, whatever the organism studied; row order is not kept.

Column: 41467_2021_24951_MOESM9_ESM.xlsx-Fig_4a-id
Genes (37): CDX2, EOMES, FOXA1, FOXA2, GATA4, GATA6, HAND1, HAND2, HEY1, HNF1B, HNF4A, KLF5, LEF1, MYC, NANOG, NR5A2, OTX2, PAX6, POU5F1, PRDM1, REXO1, SALL4, SMAD1, SMAD2, SMAD3, SMAD4, SNAI2, SOX17, SOX2, SP1, SRF, STAT3, TAL1, TBXT, TCF4, THAP11, TRIM28

Column: 41467_2021_24951_MOESM9_ESM.xlsx-Suppl_Fig_5i-Unnamed_1
Genes (5): APOBEC1, CLEC4C, DPPA3, GDF3, NANOG

Column: 41467_2021_24951_MOESM9_ESM.xlsx-S_Fig_9b-id
Genes (102): ATOH1, BACH2, BARX1, BARX2, BCL11A, BNC1, CREB3L1, CREB5, CSRNP3, CUX2, DMBX1, EGR1, EHF, EPAS1, ETS1, ETV1, EVX1, FEZF1, FOSB, FOXA1, FOXA2, FOXB1, FOXC1, FOXF1, FOXG1, FOXN4, FOXQ1, GATA3, GATA4, GBX2, GLI3, GLIS1, GRHL2, GRHL3, GSC, HAND1, HAND2, HEY2, HOXB13, IKZF1, IRF1, IRF8, ISL1, KLF2, KLF4, LEF1, LHX5, LMX1B, MAFB, MEOX1, MITF, MLXIPL, MSC, MSX2, MYB, MYCN, NEUROG2, NFIX, NKX2-3, NKX6-1, NPAS3, ONECUT1, OSR1, OTX2, PAX9, PDX1, PHOX2B, PITX2, PKNOX2, POU3F1, POU3F2, PRDM1, RARB, RORA, RORB, RUNX1, RUNX3, SALL4, SATB2, SIM2, SIX2, SIX3, SOX17, SOX2, SOX6, SP5, SP8, ST18, TBX18, TBX3, TBX4, TBX5, TCF21, TCF7, TCF7L1, TFAP2A, TFAP2C, TFCP2L1, TP63, ZBTB7C, ZFPM2, ZNF385B
